Paper: PMC11546771
Source: Rummagene, which extracts columns of genes from supplementary tables. Genes are given as human symbols even where the study used another organism, and not in the table's order.

Column: ijms-25-11466.nxml-Table_2-Histone_Demethylase
Genes (6): KDM4D, KDM1A, KDM4C, KDM3B, KDM3A, PHF8
